Paper: PMC8071779
Source: Rummagene, which extracts columns of genes from supplementary tables. Genes are given as human symbols even where the study used another organism, and not in the table's order.

Column: jaa-14-405.nxml--Gene
Genes (22): B2M C9 CAMP CCL4 CD1A CD82 CX3CL1 CXCL13 HLA-DPA1 IFNL2 IKBKB IKZF2 IL18RAP ILF3 IRF1 KIR3DL2 KIR3DL3 MAPK11 PDGFB PSMB8 S100A8 XCR1
